Paper: PMC11226871
Gene lists read by software from the paper's tables and supplementary files (Rummagene). Names were converted to human gene symbols, whatever the organism studied; row order is not kept.

Column: noae033_suppl_supplementary_material.docx-2-gene
Genes (30): ADAM8 ADM AKAP12 ALOX5AP ARL4C C5AR1 CCL2 CCL20 CCL3 CCL7 CHI3L1 CLEC5A FCGR2B GAPDH GBE1 HILPDA HMOX1 HSPA6 IGFBP5 IL1B IL1RAP IL6 LDHA LIF PLOD2 SLC2A3 SLC39A14 TSLP VEGFA ZNF395

Column: noae033_suppl_supplementary_material.docx-3-Up-Regulated_Genes
Genes (137): ABCA1 ADM AK4 AKAP12 ANG ANGPTL4 ANKRD37 ARL4C ARRDC3 ATF3 BCL2A1 BHLHE40 BIRC3 BNIP3 CA12 CA9 CAV1 CCL2 CCL20 CCL7 CCN1 CD44 CEBPD CHI3L1 CHI3L2 CHRDL2 CHRNA9 COXFA4L3 CP CRABP2 CXCL2 CXCL3 CXCL8 DDIT3 DDIT4L DEPP1 DNAJB9 DOK5 EFCAB3 EGLN3 EGR2 EIF4EBP1 ENO2 ERO1A FAM162A FAM180A FAM20C FCGR2B G0S2 GADD45B GBE1 GBP2 GLIPR1 GPNMB GPRC5A HILPDA HK2 HMOX1 HSPA1B HSPA6 ICAM1 IGFBP2 IGFBP3 IGFBP5 IL1B IL1RN IL6 INSIG2 LDHA LGALS3 LIF LOX MAFF MMP7 MT1G MT1H MT1X MT2A NAMPT NDRG1 NFIL3 NFKBIZ NNMT NOL3 NRN1 NUPR1 P4HA1 PCOLCE2 PDK1 PDPN PFKFB4 PGK1 PI3 PLA2G2A PLAUR PLIN2 PLOD2 PPP1R15A PTGS2 PTX3 PYGL RDH10 RNASE4 RND3 S100A10 S100A9 SAA1 SAA2 SDC4 SERPINE1 SLAMF9 SLC16A1 SLC2A1 SLC2A3 SLC39A14 SLC6A6 SLN SLPI SMIM3 SOCS3 SOD2 SPAG4 SPINK1 SPOCD1 SPP1 TCIM TMEM158 TMEM45A TNC TNFAIP2 TNFAIP3 TREM1 TRIB3 UPP1 VEGFA WEE1 ZNF395

Column: noae033_suppl_supplementary_material.docx-3-Up-Regulated_Genes2
Genes (144): ADAM8 ADSS1 ALDOA ALOX5AP ANXA2 AQP9 ATF5 ATP13A3 BEND5 BNIP3L C1QTNF1 C1R C5AR1 C5orf46 CCL3 CD300A CDCP1 CEBPB CFAP96 CHD1L CHPF CIART CLCF1 CLEC2B CLEC5A CNN1 CSF3 CTAGE6 CXCL5 CXCR4 CYTIP DDIT4 DHRS3 DNAJB1 DUSP1 EEF1AKMT3 EFEMP1 EGR1 ELL2 EMP1 EMP3 ENO1 FAM110C FBLN5 FGF11 FOS FOSL1 FRMD3 FTH1 GADD45A GAPDH GFPT2 GJB2 GLUL GPX3 GRB10 HAS2 HMGA1 HOXA4 HSPA5 ID2 IER3 IL1A IL1RAP IRS2 ISG20 ITGA3 JMJD6 JUN JUNB KCNE4 KDM3A KLF5 KRT75 LIPG LTF MCHR1 MCUB MET MIF MKNK2 MMP19 MSR1 MTMR11 MXD1 MYADM MYC NFKBIA NGLY1 NT5C3A OSER1 OSGIN1 P4HA2 PCSK1 PFKP PIM1 PLP2 PPDPFL PPP1R3B PPP1R3C PTGES RAB20 RAB42 RARRES2 RGS1 RGS16 RGS17 RGS2 RRAGD S100A8 SCG2 SEC61G SERTAD1 SESN2 SIAH2 SLC15A4 SLC16A10 SLC25A37 SLC3A2 SLC6A8 SLCO4A1 SMS STBD1 STC1 STC2 SYNPO SYTL2 TAGLN TCAF2 TFPI2 TGFBI TIMP1 TMEM38B TNFRSF12A TNIP1 TPI1 TSLP UAP1 UBC VIM VKORC1 WSB1 WTAP YBX3
